Gene lists read by software from the paper's tables and supplementary files (Rummagene). Names were converted to human gene symbols, whatever the organism studied; row order is not kept.

Genes (6): MSH5, GPANK1, BAG6, CLIC1, C6orf47, PRB3
Column: fpsyg-13-1071906.nxml--Unnamed_0
Caption: the adverbial structure is more complex as the language proficiency increases. As shown in **Table 6**  Frequencies and dependency direction distributions of adverbials at each level and in contrastive treebanksNLG1G2G3G4G5G6G7TL

Paper: PMC9841047
